Paper: PMC10533402 (part 2 of 2)
Source: Rummagene, which extracts columns of genes from supplementary tables. Genes are given as human symbols even where the study used another organism, and not in the table's order.

Column: 41586_2023_6549_MOESM5_ESM.xlsx-Sheet_1-Supplementary_Table_1_Gene_expression_signatures_of_ferret_proximal_airway_epithelial_cell_types_as_determined_by_droplet-based_3_scRNA-seq
Caption: We profiled a total of 94,664 tracheal epithelial cells from wild-type (n = 4), FOXI**1**  Gene expression signatures of ferret proximal airway epithelial cell types as determined by droplet-based 3′ scRNA-seq
Genes (189): GPX4, SOD1, HMBS, ANK3, CGNL1, TESC, ADIRF, KIF2A, DARS1, ATP1A1, ATP6V0A4, NAMPT, DRGX, PPA1, SCNN1G, COG1, GAS6, HSD11B2, RSL24D1, APMAP, SPATS2L, SEMA4B, HEPACAM2, PLPP3, RNF130, UTP23, FYTTD1, PALM2AKAP2, RALBP1, PDE1C, ATP6AP1, GSTM3, CHCHD10, CLNK, ATP6V1H, ATP6V1C2, HES1, SERPINA3, INSR, RRAGD, VSTM4, CNN3, LRRFIP1, GSAP, CPEB4, KIT, PPARGC1A, ASCL3, STX8, TMEM265, RARRES1, MT-ND2, TSPAN8, SMOC2, CRIP2, DAB2, ALDH3A2, CKB, BNIP3, TBC1D8, ZNF750, LTB, PHLDA2, LIMCH1, FNBP1, P2RY14, PYGL, ITPR2, FZD7, CXCL6, SLC12A2, ASGR1, NEO1, HMOX1, KCNQ1, PATZ1, ATP6V1F, ATP6V1G3, IFNGR1, GNLY, SLC43A2, C1QTNF5, STAT3, TFCP2L1, SRGAP1, CTSD, TMEM47, VCF1, NR4A1, SOX4, TMEM61, ATP6V0D2, ATP1B1, SELENOP, ATP6V1B1, KLF2, FOXI1, NCOA7, BCL2, KIF5C, ADM, TAGLN2, SPHKAP, ZBTB20, CFTR, MUC20, CD74, ACSS1, RCAN2, TSHZ1, TNFRSF21, NEDD4L, PHLDA1, WASHC3, CRIM1, PPP1R1A, GALNT1, CYSTM1, MT-ND4, DNLZ, SLC26A2, GAS2L1, PGAP6, BTG2, MAGEE2, GPR183, KAZN, WLS, IMPA2, DDT, VPS13D, TMEM9B, HSPB8, SLC5A3, ATP6V1D, SFTPB, CLDN4, BSND, GPRC6A, NCALD, NDUFB2, KCNK1, ADGRG1, SCNN1A, FXYD2, ZDHHC9, ATP6V1A, BSPRY, IQGAP2, NAPEPLD, CTSB, COX7A1, SPTBN2, MT-CO1, ATP6V0B, ATP6V0C, CLCNKA, DMRT2, PMPCB, RNF152, RASD1, MT-ND5, UPB1, EEPD1, ADRB2, CD8B, ID3, ENOSF1, KCNMA1, GAPDH, MPC1, KLF6, ADGRF5, MAFF, ESRRG, FAM25A, PIK3CA, ITPRID2, OXTR, GSTM4, RAMP1, ZSCAN22, MT-ND4L, RHBDD1, ATP6V1E1, ABCC4, DGKI, CST6, DSTN

Column: 41586_2023_6549_MOESM5_ESM.xlsx-Sheet_1-Unnamed_1
Genes (116): EHD1, SERPINE1, LAMA4, PTHLH, HSPG2, FLNB, ANXA2, TXNDC17, IGFBP3, LAMB3, FHL2, HSD17B11, ITGB1, CDH6, SESN3, CDKN1A, ACTN1, MALT1, HSPB1, PLSCR3, PHLDA3, TES, LAMC2, CDC42EP3, ITM2C, PMEPA1, KLF7, BLOC1S2, IGFBP7, GADD45B, HTRA1, LAMA3, ADAMTS5, PAPPA, SPARC, NUAK1, CALD1, THBD, FSTL3, F3, ZFP36L1, TNFRSF12A, BIRC3, NBL1, SMAD7, ABCA1, CDH13, LAMC1, CFH, CUX1, PLXDC2, PARM1, COL18A1, PPIC, CD151, CAPG, MYH9, FSCN1, APP, TAGLN, TGFB1, ITGA2, PTGS2, SRGN, B4GALT1, CDKN2A, CTNNB1, CAV1, CRABP2, TGFBI, ITGB6, DST, SFN, ANXA8, CLU, UPK3BL2, PALLD, CDKN2B, TPM4, COL17A1, AGRN, BPGM, CD99, GPC1, LAMB1, TIGAR, GADD45A, MARCKS, MDM2, FN1, FAT1, FRMD6, CLTB, CD40, ECM1, ITGB4, NEDD9, JAG1, WNT10A, MYL9, COL4A1, TPM1, S100A2, BACH1, RAI14, FXYD5, BMP2, GPC4, MAFB, PAWR, NPNT, WNT5B, CLDN1, CCND2, NFKBIA, FADS3

Column: 41586_2023_6549_MOESM5_ESM.xlsx-Sheet_1-Unnamed_2
Genes (270): GTSE1, TUFM, UQCRC1, RPS6, FKBP4, CCNA2, AURKB, ORC6, SSRP1, TOMM40, MYBL2, SYNCRIP, RPA1, RPL22, PCBP2, NHP2, TCP1, RPL3, CENPH, RPL8, MCM2, SRM, PGAM1, CBX5, ASF1B, PSMA7, CHAF1A, SMC2, NUCLEOLIN, MAD2L1, PPP1CC, PHB2, EEF1B2, RFC2, ECT2, H2AZ2, EEF1D, KIF11, EEF1G, NOP56, MCM3, PSMA5, NQO1, RBBP7, PCNA, RPL7, MND1, RPS5, SQOR, HAT1, RPS8, RAN, NPM1, UCHL3, NASP, RPL12, EIF5A, DNPH1, KIF4A, ESCO2, CCNB2, NDC80, INCENP, RPS3, CENPW, HNRNPAB, TOMM5, SMC3, CENPF, MTHFD1, ARL6IP6, C1QBP, NUSAP1, KNL1, KIF15, TKT, CMC2, RPLP2, LMNB1, FEN1, ATAD5, BLVRB, MCM10, KRT4, NME1, NDUFV1, FUS, SERPINE2, FKBP11, DTYMK, RPSA, UHRF1, PPIH, ANLN, EBPL, MRTO4, DCPS, TUBB, CAVIN3, KIF23, GMNN, HSPD1, PBK, TYMS, SIVA1, H2AZ1, ASPM, RPL28, BUD23, SRSF7, NUF2, ERH, MCM7, DEK, ANP32B, HNRNPA3, FDPS, SMC4, RPLP1, RPL4, NCAPG2, DCTPP1, CKS2, CDK1, CDT1, RBMX, PABPC1, TMEM229A, HELLS, U2AF1, FERMT1, RFC4, EPB41L2, CKS1B, HIBCH, PRC1, HMGN2, MCM6, MPHOSPH6, RPL6, S100A10, RPL18A, ATAD2, HSP90AB1, BIRC5, RPL29, SNRPD1, SPC25, BRCA2, ANP32E, CDCA7, MKI67, DDX39A, RNASEH2C, RPLP0, MIS18A, FAM111B, RPS21, RPL10A, MIF, RWDD1, H2AC25, NOP58, RPS15A, SNRPF, BARD1, NXT1, RPS15, CHEK1, HMMR, CCNB1, TK1, DUT, APRT, CLSPN, SGO1, RPL22L1, RPL23, ENO1, RPL36A, RPS25, PSMD1, DLGAP5, KIF20B, RPS16, RPL32, CD109, TOP2A, CENPE, AHCY, SKA2, WDHD1, IFRD2, DCK, TIMM50, HMGB2, RRM2, BCAT1, TPX2, MZT2B, PPIA, RHNO1, DHFR, ALYREF, EXOSC5, RPL13, DNMT1, RPS29, PSMG1, MRPL36, CENPK, PCLAF, CDCA8, HNRNPM, MRPL51, NCAPG, DBF4, HSD17B2, UBE2T, NPM3, DSCC1, EMP1, OIP5, RPL35, RPL7A, RRM1, SMC1A, IMPDH2, ID1, MCM5, RACGAP1, CDCA3, PHGDH, CDC20, S100A9, ARHGAP11A, YBX3, TMPO, SPC24, RPS17, NACA, PTMA, RPS23, PA2G4, SLC25A6, RANBP1, GINS1, RSL1D1, UBE2C, ELAVL1, FBL, USP1, NUCKS1, SNX5, EXOSC4, GINS2, H1-5, MCM4, AQP3, SRSF2, SERBP1, BUB1B, RPS18, HNRNPD, DKC1, RPL27A, RPL21, SACK1D, LYAR, IER3

Column: 41586_2023_6549_MOESM5_ESM.xlsx-Sheet_1-Unnamed_3
Genes (11): DUOXA2, PANK4, IFNGR2, PLEKHS1, TXN, MAL2, SCGB1D2, SULT1C4, B2M, DDX60, GPRC5A

Column: 41586_2023_6549_MOESM5_ESM.xlsx-Sheet_1-Unnamed_4
Genes (43): PROM1, MUC5AC, TCIM, AGR2, ELAPOR1, LGI1, WFDC2, FOS, MUC5B, LRRC26, CYP1B1, ANKHD1, DMBT1, MED24, VMO1, SFTPD, S100P, GABRP, PGLYRP1, TGM2, CLCA1, SLURP1, GP2, STARD10, SCGB3A2, FCGBP, PIGR, CREB3L1, RETNLB, SPDEF, TFF2, LYPD2, ABCC5, KLF4, MUC13, TFF3, FXYD3, TXNIP, GALNT7, DEPP1, HYAL1, ZFP36, CST3

Column: 41586_2023_6549_MOESM5_ESM.xlsx-Sheet_1-Unnamed_5
Genes (452): RP1, AK9, PIH1D2, DNAJC15, IFT43, EHBP1L1, MAP1A, SPATA24, DRC2, TEKT3, CCDC83, DNAH10, CFAP97D2, NME9, CFAP47, ROPN1, ROPN1L, AGBL2, SPATA17, IFT81, TMC5, CCDC175, DNAH2, CRACDL, DNAL4, SYNE1, TTC29, ALDH3B1, LHB, SAXO4, IQCE, ODAD4, CDHR3, ENKD1, DNAH11, FAM161A, LYPLA2, CCDC181, AZI2, SPPL2B, CEP126, SPEF2, CHCHD5, TEX9, ENKUR, TSPAN19, KHDRBS3, GSTA2, CCDC146, HOATZ, SPATA6, ARHGAP18, XRRA1, HYDIN, GLIPR1, UNC119B, RSPH10B, TUBB4B, CEP83, CIMIP2B, CFAP69, CFAP221, POLR2I, ZMAT3, SPA17, CCDC78, TUSC2, DNAI4, WDR49, DNAAF4, DYNC2I2, RIBC2, GALK2, DCST2, PDE6H, DNAAF19, NAA38, IFT140, UBE2U, TSGA10, DIXDC1, CDS1, COPG2, LRTOMT, CCP110, TAF1B, KRT85, ZMYND12, GPD1L, DYNC2I1, LZTFL1, SPAG1, RHPN1, PLCH1, HSPA4L, MAK, HINT2, CFAP54, NFE2L1, TTLL10, LYRM2, SLC4A8, ZNF205, CDKL2, SPAG16, CLIP1, MEIG1, TMEM231, NUDC, DPY30, NCS1, STK11IP, WDR47, IFT38, IFT88, ZDHHC1, TMEM89, ZBBX, EFHC1, CFAP46, ENPP4, TOGARAM1, MAB21L4, PLTP, WDR90, AK7, RAC2, IFT22, LRRIQ1, IFTAP, ODF2L, CEP290, RPGR, FOXJ1, PYY, DNAJB13, FAM216B, CAPS2, KIAA0319, SPATA6L, CCDC138, IFT74, CYB5D1, CFAP141, CEP164, DRC5, IFT25, DYNC2H1, UBXN10, RSPH1, DNAH6, CRIP1, CFAP100, NEB, G6PC3, RSPH4A, EFCAB11, CNTRL, MAPK10, CFAP65, AGBL3, CEP162, TMEM154, LCA5L, EPHX2, DNAAF6, TCTN1, RFK, FRMPD2, RRAD, CTXN1, PRRG4, LRGUK, TAX1BP1, DCDC1, APPL2, CENPS, SLC9D1, CFAP126, VWA3B, SLC44A4, ZFAND2A, FAM229B, FBXW9, MORN3, MOB1A, ADGB, GON7, CALM1, PRDX6, RFX2, PACRG, CFAP45, CD59, FHAD1, DNAH5, SANBR, ZCCHC12, AKAP9, DNAI7, MYCBP, DNAI2, DCDC2B, TMEM67, ECT2L, DLEC1, DRC11, ZPLD1, DNAH1, CATIP, SAXO6, CFAP210, CFAP44, MIA2, TPPP3, DNALI1, ATXN1, MORN2, CBY1, RABL2B, ATOSA, SPATA18, SPICE1, DNAI1, DENND2D, ARMC3, PRDX4, CFAP61, ODAD1, PROSER3, ZDHHC11, APOBEC4, STRBP, SMKR1, FLACC1, CIMAP3, DNAAF5, DNAL1, FSIP1, OXCT1, LRRC23, CFAP58, ZMYND10, DNAH3, CSPP1, IFT56, FBXO36, ANKRD45, GOLGB1, SAXO2, CFAP43, CCDC81, PKIG, CCDC40, PLXNB2, CCDC180, EIF4G3, WDR35, CDKL4, DNAAF11, CCDC13, WDR38, TSPYL1, DYNLT2B, DHX16, CABCOCO1, DRC4, CFAP299, TMEM216, LRRC71, TBC1D22B, FANK1, CCDC24, SERPINB1, CFAP36, NKAP, DYDC2, IFT54, ANKRD66, TMEM232, DNAH9, LRRC18, ERICH3, MAPK15, CCDC160, PRKAR1A, TTC34, DYNLL1, RIBC1, P2RX4, CIBAR2, DEUP1, IFT57, DNAH12, OSCP1, RAMAC, NSUN7, RPGRIP1L, IFT122, KCNRG, CFAP276, DNAJA4, ASGR2, DZANK1, CFAP77, WFDC3, CFAP298, ERICH2, CETN2, KIF21A, CCDC66, STMND1, TTC21A, JHY, ODAD2, IDS, CFAP70, CIMAP1B, ODAD3, WDPCP, RFX3, CFAP74, PPIL6, EMB, AKAP14, HIPK1, B3GNT4, NAT10, DRC9, DRC10, IRAK1BP1, LRRC10B, DYNLT1, PPP4R4, CIMIP2C, SAMD15, NPHP1, IQUB, GAS2L2, CFAP52, SPAG17, EFHB, UBXN11, TTLL5, SPACA9, SNTN, PLP2, IFT27, VWA3A, CFAP251, SLC1A1, RS1, RIIAD1, CFAP206, CCDC74B, RBKS, AK8, ANXA1, LRRC46, TTC6, KIAA2012, ZNF385A, DTHD1, CP, FAM81B, CFAP161, DRC12, RNF32, DCTN3, IFT172, NDUFB9, SMPD2, EFCAB10, TNP2, DRC3, MORN5, TEKT1, PLIN2, CAPS, TOGARAM2, DRC7, CCDC170, POC5, LAYN, RGS22, TEX26, CCDC30, LRCOL1, DNAI3, STK33, DYNLRB2, ARL13B, LCA5, ULK2, CEP72, GLB1L, SPAG6, LRRC56, GRAMD2A, KIF27, BBOF1, NIN, PCNX4, FKBP15, SPATA33, CCDC187, CLBA1, CCDC39, EFHC2, CFAP53, DNAH7, CFAP144, DYNLT4, CAPSL, DPCD, ALPL, ODF2, CFAP95, ARMH1, HIPK3, CCDC88C, EFCAB6, CFAP57, DAW1, IFT46, AHSA1, TM9SF2, DNAAF1, CLXN, RSPH9, NEK10, ENO4, FBXO15, MDH1B, NUBP2, CCDC150, CFAP20, CERKL, MOK, HSP90AA1, ARL2BP, TEKT2, MNS1, HSPH1, CDHR4, TCHP, CYP4B1, DZIP1L, MED31, CFAP263, IFT80, ANKRD65

Column: 41586_2023_6549_MOESM5_ESM.xlsx-Sheet_1-Unnamed_6
Genes (256): SYNGR3, PSAP, RARRES2, SEL1L3, KRT18, TSPAN13, STMN3, ADCYAP1, BAZ2B, KIF1A, SYP, SLCO3A1, SERPINB11, WDR44, LYRM4, SCGB1C1, TP53I11, KCNJ2, FMC1, PLEKHA3, SELENBP1, ZACN, GPX3, CACNA2D1, RTL5, ACSL6, OGFR, RAB3B, NRXN1, FZD3, ESM1, LZTS3, SPRING1, IGFBP5, TMEM158, RORA, SNAP25, DNAJC12, SCOC, STMN2, GRIA3, NOL4, MCTP2, KCNMB2, CIMIP4, LPGAT1, CAMTA1, AK5, CGA, BMP3, MAP1B, PEG10, CPE, BEX3, FOXA2, SYT11, MLNR, NEU1, KRT8, CENPV, THOC3, PABIR2, TPH1, CACNA1A, SMPD3, SLC18A1, BEX1, BBS9, SYN2, ATRX, SOX13, PRKRA, GPSM2, CALCB, FGF14, JTB, SMIM28, FRMD4A, PRSS23, DCLK1, GRM5, MBOAT2, PLAAT3, KCNH6, PCSK2, DHRS7, ATP8A1, TOX, CHGA, PAM, FNDC3A, KCNIP3, BEX4, JMJD1C, ACOT7, CCDC28B, SLC35F3, RAB3C, PCLO, DUSP6, PKIB, HOXB2, CCPG1, PROX1, NUDT4, ADSS2, NPTN, ORM2, MTCL3, THAP4, GNA14, RNF103, GALNT18, FAM177A1, CERS6, RGS5, ZDHHC14, CTNNBL1, TSHZ2, OGT, SEPTIN6, SCN9A, ASCL1, HEBP2, TERF2IP, KIF5B, ARF5, DOK6, SPP1, MGAT4C, PRELID3A, PCSK1N, SOX2, PCSK1, GKAP1, SCG5, KCNB1, SV2B, CELF2, STK32A, NBEA, CCER2, FGFR1, ROCK1, NELL2, XTBD1, ETV5, UBE2B, RSPRY1, AOX1, KRT10, CAMK2N2, LDLRAD4, RETREG1, VWA5B2, KCNK12, ANO3, ANXA4, SYT1, TMEM59L, MROH6, USP13, SH3RF1, SLC6A5, CELF3, BACE1, XBP1, TPSAB1, CAT, NAV1, NSG2, QDPR, GABARAPL2, SIRT2, ETV1, RAPGEF4, HES6, PTPRN2, CPLX1, REEP3, ADCY1, CYBA, REV3L, INSM1, MGST2, LCORL, HRK, CAPN8, GNG10, EXTL3, QPCT, ABHD12, SCG2, DRD2, BPHL, SCN3A, RAMP2, SLC26A9, RIMS2, TOP2B, CACNA1C, LYSMD2, ABR, PAPSS2, IGFBP2, SLC35D3, SNX10, DTNA, DPP4, IFI6, UPF3A, RAVER2, SLC22A17, RAP1GAP2, RUNX1T1, SRPK1, SCN5A, TCF4, CERS4, NOVA1, CA4, NCAM1, TPBG, FRY, DNER, ENAH, MDK, ELAVL4, SCG3, NOL3, CLSTN3, ADORA2B, ID2, HCN4, BPIFB2, CLPS, TTC19, SGK1, MGAT4A, GRID2IP, CHRND, CHD7, RAB6A, ORM1, NGF, TUBB2B, CFD, NPDC1, POLR3K, NETO1, EPB41L5, SPIRE1, ARFGEF3, EPB41L4B, PXDC1, CNOT6L

Column: 41586_2023_6549_MOESM5_ESM.xlsx-Sheet_1-Unnamed_7
Genes (213): CORO2B, SH2D7, H3-3A, RGS13, PJA2, STK4, RAB17, ATF2, SLC4A7, RABGAP1L, MIA, NRGN, CSK, INPP5B, EIF1B, RASGEF1B, DNAJC3, HOPX, GPAM, CH25H, USF1, BMX, HOXA5, SUCLG2, LY96, AMPD3, SERTAD3, TRPM5, RREB1, YWHAZ, SRRM2, MTPN, LGR4, POU2F3, HMX3, HIPK2, SKAP2, ODC1, SEMA7A, ADGRG5, VSIG10, ACVR1B, BASP1, MGAM2, ARPC5, FYB1, BCL2L14, TCEAL4, RHOU, TMEM54, CHD9, GNAI2, HTR3E, ARPC1B, CEBPD, NWD2, PTPRC, RNPC3, EEA1, VPS35L, LTC4S, IER2, KCTD12, COA8, COBL, MCUB, RNF13, NISCH, EGLN3, CWC27, LYN, FLT3LG, PLIN3, ZDHHC21, CARMIL1, MRPS14, RASGRF2, LAMTOR1, TANC2, ZC3H15, SPIB, LPCAT2, CTNNAL1, VMP1, PLSCR1, USPL1, CILK1, RUNX1, PTPN6, HCK, SLC22A4, RGCC, NIPA2, IL1R1, IRAG2, LTF, SRPK2, SPTLC2, HERPUD1, BTG1, USP24, PCP4L1, CTSS, MSRA, ITPRID1, TERF1, SMPX, CCDC183, PRXL2A, TAMALIN, SRI, TMEM59, EPS8, SDC2, PLCL2, ST6GAL1, CAMK2D, SLITRK6, ARMH4, EPCAM, AVIL, PHETA1, IL13RA1, PAQR8, PLLP, DEFB1, PTPRJ, PLCG2, GM2A, HPGD, GAL3ST2, PIK3R5, STK38, SLC25A51, PIM3, CYTH3, TC2N, NCK2, NTRK2, CHN2, CMIP, ALOX5AP, SNX18, GNG2, GNAT3, GCNT3, PLAC8, SULT1B1, HOXA3, PLA2G4A, GNG12, ABRACL, VIPR1, GNG13, SMC6, CLDN10, GRK6, PAK2, CTTNBP2, SOX9, IL17RB, PIK3CG, TSC22D3, UBC, SIPA1L2, DGUOK, ALOX5, SGMS1, VAV1, PLCB4, SIAH1, ADGRG7, STK39, GNAQ, FRAT2, CA2, FRYL, COL11A2, TLE4, CHRAC1, LYZ, ANKRD12, ABCB9, HNRNPA2B1, NT5DC1, CITED4, EOLA2, MTSS1, ZFHX3, ATP2A3, SPTSSB, PDGFA, EHF, GPRC5B, GFI1B, INPP4B, CACYBP, SPRED1, PTGS1, UPK3B, CCNG1, AP1S2, RIOK3, RGS1, CLDN3, B3GALT2, SPCS2, CHD2, EGLN1, SH2D6, GSTA4, CCDC102A, ANXA6

Column: 41586_2023_6549_MOESM6_ESM.xlsx-Ion_channel_change-Supplementary_Table_2_Cell_type_differentially_expressed_ion_and_water_channel_genes_between_FOXI1-KO_to_WT_airway_epithelia; 41586_2023_6549_MOESM6_ESM.xlsx-Ion_channel_count-Unnamed_2
Caption: downregulated when comparing FOXI1-KO with wild-type cultures (Extended Data Fig. 6h and Supplementary Table **2**)  Cell type differentially expressed ion and water channel genes between FOXI1-KO and WT airway epithelia. Statistical analysis for Supplementary Table 2. P values are two-sided likelihood-ratio tests from the MAST v.1.22.0 package for single-cell differential expression analysis
Genes (72): ANO1, SLC26A9, SLC60A1, SLC31A1, SLC9A1, AQP4, SLC25A3, SLC35G1, ATP5F1E, ATP8A1, ATP6V1F, SLC25A6, SCNN1B, SLC9A4, AQP5, SLC25A1, GJB2, SLC25A10, SCNN1A, ATP5F1C, ATP10A, ABCD3, SLC39A8, SLC16A3, UCP2, SLCO4C1, SLCO4A1, ATP13A3, ATP11B, SLC2A13, GRIN2A, MFSD2A, SLC35A1, SLC6A6, CLCN6, SLC25A32, ATP6V1G1, SLC31A2, SLCO2A1, ATP5PF, SLC35F5, ATP2B1, SLC25A5, ATP5F1A, SLC5A10, ABCC5, ABCA12, SLC44A1, SLC2A1, ABCC3, ATP10B, ATP6V1G3, SLC6A9, SLC5A3, ABCC4, ATP6V0E1, SLC5A5, SLC29A1, SLC4A5, SLC9B2, ABCB8, SLC34A2, ASIC1, AQP3, FXYD3, ATP1B3, SFXN1, SLC44A4, SLC12A2, SLC8B1, MPC2, ATP2A3

Column: 41586_2023_6549_MOESM6_ESM.xlsx-Ion_channel_change-Unnamed_6; 41586_2023_6549_MOESM6_ESM.xlsx-Ion_channel_count-Unnamed_6
Genes (74): KCNH5, KCNMA1, SLCO3A1, KCNH6, CHRNB1, SLC24A3, ATP7B, ATP6V1C2, ABCA1, ATP2B4, SLC25A36, TMEM165, SCN5A, HCN4, ATP1B3, ATP8A1, SLC36A4, SLC35G6, CFTR, TRPV2, FXYD3, ATP9B, SLC24A5, KCNK1, SLC44A1, SLC39A6, P2RX7, ZACN, ATP6V0C, SLC25A38, ABCG1, ITPR2, SLC25A44, SLC46A2, ATP1B1, GABRP, SLC34A2, SLC35F3, SLC38A2, SCN9A, SLC25A4, CACNA1A, SLC26A4, TRPC1, ATP5ME, ATP12A, TRPA1, ATP10B, P2RX4, SLC16A12, ATP6V0B, SLC38A10, ATP5PD, SLC16A3, SLC41A2, SLC25A37, SLC22A17, ATP1A1, KCNK12, KCNJ2, CACNA1H, SLC25A3, ATP6V0E1, ATP5MF, SLC26A9, SLC25A29, SLC25A5, SLC22A2, ANKH, SLC25A33, SLC18A1, KCNF1, GRIA3, TRPM6
